Paper: PMC9808058
Source: Rummagene, which extracts columns of genes from supplementary tables. Genes are given as human symbols even where the study used another organism, and not in the table's order.

Column: Table_4.docx-0-Genes
Caption: narrowed down based on risk coefficient scores (n=14) ( Supplementary Figures 3B, C , **Supplementary Table 4**)  Click here for additional data file
Genes (14): AGPS ALOX12B CDKN2A DAZAP1 DDIT4 FH HELLS ISCU MIOX PIK3CA SLC16A1 SLC38A1 SUV39H1 TRIB3

Column: Table_3.docx-0-Gene
Caption: and generated a list of 17 ferroptosis-related prognostic genes ( Supplementary Figure 3A , **Supplementary Table 3**)  Click here for additional data file
Genes (17): AGPS ALOX12B CDCA3 CDKN2A DAZAP1 DDIT4 FH GPT2 HELLS ISCU MIOX PIK3CA RRM2 SLC16A1 SLC38A1 SUV39H1 TRIB3
